Source: Rummagene, which extracts columns of genes from supplementary tables. Genes are given as human symbols even where the study used another organism, and not in the table's order.

Genes (12): MCAM, CD44, CD86, VCAM1, SDC1, TNFRSF1A, TNFRSF8, KRT18, CD8A, PECAM1, CDH5, DPP4
Column: fimmu-12-816231.nxml--Marker
Caption: should be considered minimal given the overall very low fluorescence levels of this marker (**Table 2**)  Association between EV surface biomarker level and aGvHDChangeORTotal EV conc.CD120aConc.CD140aCD44CD26CD146CD31CD106KRT18CD30CD144CD25CD86CD8CD138

Paper: PMC8821147
